Gene lists read by software from the paper's tables and supplementary files (Rummagene). Names were converted to human gene symbols, whatever the organism studied; row order is not kept.

Genes (194): A2M, AACS, ABHD14B, ACAT2, ACE, ADAMTS1, ADAMTS4, ADAMTS7, ADAMTSL1, AFAP1L1, AFF1, AHNAK2, AMACR, ANGPT2, ANXA3, APBB2, AURKAIP1, B3GALT4, B3GLCT, BANF1, BKGD, CAPRIN1, CBR1, CCN1, CD34, CD40, CD44, CD55, CDC42EP4, CHMP2A, CHORDC1, CHTOP, CLCN3, CLDN11, COL21A1, COL4A1, COLEC12, CWC15, CYCS, DBI, DCBLD2, DEFA1, DENND2A, DIAPH2, DSC2, EFNB2, EIF1AY, FADS2, FBL, FBRSL1, FYTTD1, GALNT2, GALNT6, GAR1, GDF15, GLUD2, GNG11, GPNMB, GPRC5A, GRB10, GRK6, H1-0, H1-10, H1-4, H1-5, H2AC21, H2AX, H2AZ2, H2BC18, H3-3A, H3-7, H4C1, HMOX1, HP1BP3, HSD17B2, HSPH1, HTRA1, HTRA3, HYPK, IFI16, IGFBP7, IL6ST, IMPDH1, INPP5A, IRAK4, KIFC3, KRT19, LAMA4, LAMB2, LAMC1, LXN, LY6K, MACROH2A1, MAP1B, MAP1LC3B, MAPKAP1, ME1, MGARP, MMRN2, MORF4L1, MPPE1, MRPL2, MRPL32, MRPL34, MRPS15, MSMO1, MT2A, MYO1B, NAA38, NDFIP1, NDRG4, NID1, NID2, NOB1, NPRL3, NQO1, NRCAM, NTN4, PACS2, PALD1, PARP9, PCDH12, PCNA, PDE2A, PFDN5, PLAT, PLK1, PLOD2, PLVAP, PPAN, PROCR, PYCR2, RAB3B, RBM34, RCHY1, RCN1, RHOJ, RNASET2, RPF1, RPL13A, RPL14, RPL15, RPL18, RPL18A, RPL19, RPL24, RPL26, RPL29, RPL3, RPL34, RPL35, RPL35A, RPL36, RPL36AL, RPL4, RPL5, RPL6, RPL7, RPL7A, RPL8, RPS23, RPS8, RPS9, RSL1D1, S100A9, SCARA3, SCARB1, SCD, SIL1, SLC15A4, SLC1A5, SLC7A1, SMCO4, SMS, SNRPD1, SOX17, SPOCK3, STK10, TFPI2, TFRC, TM4SF18, TNFAIP2, TNFRSF10B, TNFRSF10D, TSPAN15, TWSG1, TXNDC5, UACA, UAP1, UBASH3B, VTN, ZFAND5, ZNF185, ZNF512
Column: 12964_2023_1196_MOESM1_ESM.xlsx-TvsC-Gene_name
Caption: Using proteomics, we found that HUVECs expressed CCDC25 (Table S**1**)  Additional file 1: Table S1. Differential proteins identified by TMT-MS/MS

Paper: PMC10362668
